Paper: PMC7520158
Gene lists read by software from the paper's tables and supplementary files (Rummagene). Names were converted to human gene symbols, whatever the organism studied; row order is not kept.

Column: ott-13-9389.nxml--Gene_Expression
Caption: (1.074–2.901) and ALOX12; P=0.046, HR, 95%CI=1.680 (1.009–2.796) had significant prognosis values in COAD OS (**Table 2**)  Prognostic Values of ALOX Gene Expressions in COAD of TCGA CohortPatients(n=371)ALOXE3LowHighALOX5ALOX12ALOX12BALOX15ALOX15B
Genes (6): ALOX15 ALOXE3 ALOX12 ALOX5 ALOX12B ALOX15B
